Source: Rummagene, which extracts columns of genes from supplementary tables. Genes are given as human symbols even where the study used another organism, and not in the table's order.

Genes (16): PPARG, SIRT1, TNF, SOCS1, CASP3, LEPR, ARG2, HIF1A, INPP5D, IGF1, TNFSF11, IKBKE, AGTR1, PIK3R1, GDF6, BACH1
Column: wjo-16-12-110992.nxml-Table_2-Gene_symbol

Paper: PMC12754496
